Gene lists read by software from the paper's tables and supplementary files (Rummagene). Names were converted to human gene symbols, whatever the organism studied; row order is not kept.

Genes (11): THBS1, PIGF, SELE, VEGFA, ANGPTL2, HGF, FGF2, MMP9, ANGPTL4, MMP2, VEGFD
Column: nihpp-rs2468576v1.nxml--Abbreviation
Caption: In the meta-analyses (**Table 2**)  Summary of meta-analysesCD62EEndostatinFGF2MMP9VEGF

Paper: PMC9882692
